Paper: PMC6704801
Gene lists read by software from the paper's tables and supplementary files (Rummagene). Names were converted to human gene symbols, whatever the organism studied; row order is not kept.

Column: Table_1.xlsx-Table_S2-Table_S2_The_number_of_the_R2R3-MYBs_in_the_clades_or_subgroups
Caption: SPSS 12.0 software (IBM, New York, USA), and the primer pairs are shown in **Supplementary Table S1**  Click here for additional data file
Genes (9): C12orf57, C2, C3, C4A, C5, C6, C7, C9, SUPT20H
